Source: Rummagene, which extracts columns of genes from supplementary tables. Genes are given as human symbols even where the study used another organism, and not in the table's order.

Genes (10): IL6, CRP, SOST, DCN, LEP, TNFRSF11B, GDF15, IGFBP1, SPP1, PTH
Column: 394_2024_Article_3385.nxml-Table_3-Unnamed_0

Paper: PMC11329405
